Source: Rummagene, which extracts columns of genes from supplementary tables. Genes are given as human symbols even where the study used another organism, and not in the table's order.

Genes (6): RELB IGF1 APOE NOTCH1 FAM3C RPS6KB1
Column: jiao-18-6-459.pdf-1-Unnamed_0

Genes (10): NOTCH1 RELB SCRIB PSMB3 KLF6 PPP2R5C IGF1 RPS6KB1 APOE MAP3K1
Column: jiao-18-6-459.pdf-9-name

Genes (10): NOTCH1 IGF1 MAP3K1 SEMA3G PON2 SCRIB RELB TCF3 RPS6KB1 APOE
Column: jiao-18-6-459.pdf-9-name_1

Genes (10): NOTCH1 KLF6 PPP2R5C PON2 PSMB3 RPS6KB1 APOE RELB IGF1 PSME4
Column: jiao-18-6-459.pdf-9-name_2

Genes (10): TCF3 RPS6KB1 APOE MAP3K1 IGF1 SEMA3G RELB KLF6 SCRIB NOTCH1
Column: jiao-18-6-459.pdf-9-name_3

Genes (10): SCRIB RELB IGF1 PPP2R5C RPS6KB1 FAM20C NOTCH1 APOE PLPP1 LPP
Column: jiao-18-6-459.pdf-9-name_4

Paper: PMC9682783
